Paper: PMC3563922
Source: Rummagene, which extracts columns of genes from supplementary tables. Genes are given as human symbols even where the study used another organism, and not in the table's order.

Column: v1.xml-Table_I-Primers
Genes (8): IL6 IL22 CSF1 CXCL1 CCL2 GAPDH CXCL2 IL17A
